Paper: PMC5131280
Source: Rummagene, which extracts columns of genes from supplementary tables. Genes are given as human symbols even where the study used another organism, and not in the table's order.

Column: srep38231-s3.xls-Supplementary_Table_1-Supplementary_Table_1
Caption: Supplementary Table 1
Genes (66): OR8D1 OR2L13 OR5B12 OR1K1 OR13A1 HCAR2 OR1Q1 OR10A3 OR4F16 OR7D2 OR10A2 OR2W3 OR56B4 OR13C2 OR4F21 OR1J2 OR3A2 OR2AG2 OR1F1 OR51B4 OR1J1 OR11H4 OR13J1 OR4F29 OR1B1 OR2A14 OR5B21 OR1J4 OR2C1 OR51B5 OR2T8 OR2AE1 OR5K2 FFAR2 OR2D2 OR2H2 OR2A7 OR10Q1 OR52N4 OR5B2 OR5B3 OR1L8 OR51E1 OR2A1 OR52B6 OR56B1 OR14I1 OR6A2 OR10A6 OR4F15 OR13C4 OR51E2 OR52H1 OR3A1 GNAL OR2A5 OR10AD1 OR1L3 OR6T1 OR4F17 OR6B2 FFAR3 OR2B6 OR2A4 OR2AG1 OR2T4
